Paper: PMC10265985 (part 2 of 28)
Gene lists read by software from the paper's tables and supplementary files (Rummagene). Names were converted to human gene symbols, whatever the organism studied; row order is not kept.

Column: pnas.2300052120.sd15.xlsx-Neu_L4_I-GeneId
Caption: Dataset S15 (XLSX)  Click here for additional data file
Genes (212): GABRA1, KSR2, TRIB2, PRNP, NUCKS1, PDGFC, BACH2, SLIT2, MARCKS, CNTNAP5, VWC2, CHD6, SYN3, SOX5, SYT4, AK5, COL21A1, DSCAML1, PCBP3, SIK3, PFN2, UBA52, TMEM132D, SERINC1, PHLDB2, ZNF483, SYNGR1, FAM13A, PRKAR2B, ARSJ, PLEKHA1, SEPTIN7, MAOB, WBP2, ZBTB18, UBAC2, YWHAG, ANO4, DGKG, NEK1, ETV1, FMR1, PCSK1, R3HDM2, UBR4, SLIT3, OAZ1, DNAH6, PLCH1, HNRNPH1, NDRG4, HTR2A, BRINP3, NEUROD6, PRKAR1A, OLFM1, KALRN, NUDT3, WSB1, NRG1, SPRED2, SEMA3A, MCTP1, EIF1AX, PTPRN2, SPRED1, CDK5RAP2, CCNI, CACNA1B, CACNA2D3, ARL15, TSPAN7, INPP4A, RNF144A, RNF11, DYNC2H1, PRKAG2, ATCAY, GAB1, SLC38A2, SCG2, TENM2, HIVEP3, SELENOW, SLC25A36, LUC7L2, CDHR3, RPS28, ETV5, NUAK1, RBFOX3, TJP1, CAP2, FRAS1, JUND, BEX3, DOCK9, CBX6, CHML, LINGO2, HTR4, CDH22, THY1, RGS6, EIF1, PCDH15, DGKB, NCAM2, SFMBT2, NBAS, MGAT4C, TTC9B, NFIB, WSB2, DYNLL2, RPL41, IDS, FBXW7, NCALD, PEG3, ST6GAL2, ATP6V0C, EGR1, ARHGEF28, SNAP25, CA11, CADPS2, STAU2, RHBDL3, SET, SLC12A5, PIK3R1, MSRA, ACTB, GALNT18, PDP1, KCNH7, RAPGEF5, NPTX1, NRN1, FAT3, OPCML, HSPA12A, CACNA1C, IPCEF1, STX1A, COL12A1, BCL2, FOS, LRRK1, STMN1, CFL1, ANKRD18B, MLLT3, MYT1L, APP, SPTBN4, CCDC3, LMO4, BEX1, PRKCH, CDH18, SYT11, ACTR2, SORBS2, SCN9A, ST6GALNAC3, SNCB, NOS1AP, CLEC16A, CEP192, CTXN1, HRK, DLGAP2, PRUNE2, PTPRT, PTGDS, SATB1, CCK, PDE10A, SEMA5A, PTMA, TTC39C, ARPP19, ZFAND5, TMTC1, FRMD6, SV2B, CPEB4, ANKRD30BL, TMEM117, ARFGEF2, PJA2, PHYHIPL, FHOD3, TSPYL1, UST, SCAI, MAN1C1, H3-3B, TMA7, YPEL3, SHC3, ADK, BBS9, EXOSC6, CDH20, DNAAF9, SEC62, SLC1A2, L3MBTL4, BABAM2

Column: pnas.2300052120.sd15.xlsx-Neu_L4_II-GeneId
Caption: Dataset S15 (XLSX)  Click here for additional data file
Genes (139): HMGCLL1, NKTR, CADPS, RPS6KA2, TSPYL1, MARCKS, CADPS2, PLEKHA1, KSR2, PCSK1, ZNF483, ATP8A2, PTGDS, FAT3, KCNIP4, SLC17A7, NRN1, STAU2, NOS1AP, ARFGEF2, LRP1B, NPTXR, SOX5, SLC1A2, FAR2, YPEL3, NOVA1, CPNE8, SEPTIN7, COL12A1, SATB1, UST, PTPRT, GRK3, MCF2L2, NPTX2, ATP2B4, OLFM1, FBXW7, TMEM179, NR4A1, ASIC2, PDP1, RPS28, VOPP1, ROBO2, IDS, BDNF, HNRNPH1, POLR2J3, ACTB, CACNA2D3, BABAM2, EGR1, CREG2, SNAP25, DAPK1, SMAP1, JUND, RIT2, PTPRN2, CLSTN2, ANKRD36B, SEMA3A, DENND3, TRIB2, ETV5, CACNA1C, RGS4, LRRK1, CCK, VGF, GASK1B, ARHGEF7, SCAI, RNF144A, RPL41, ARMC9, FXYD7, TMEM59L, PRNP, SYT11, NPTX1, SLIT2, PCBP3, NUAK1, FMR1, RBFOX3, HRK, TNFRSF19, LMO4, STX1A, GRID1, ZNF10, TJP1, MCTP1, UBE2W, WSB1, KAZN, TMEM108, SAMD5, SPRED1, ATP6V0C, SNX29, YWHAG, MET, MYRIP, NEUROD6, RUNDC3A, TBC1D1, TARBP1, PFN2, SORT1, CACNA1B, ATP6AP1, PRKAG2, KCNA2, R3HDM2, KHDRBS3, LUC7L2, OXR1, PDE8B, SPRED2, ST6GALNAC3, HIVEP3, KIAA1549, PLCG2, HOMER1, KALRN, PPP1R12B, GOLGA8B, FRAS1, H3-3B, NTRK2, CBX6, ARL4C, NIN, PDE10A, FRY

Column: pnas.2300052120.sd15.xlsx-Microglia-GeneId
Caption: Dataset S15 (XLSX)  Click here for additional data file
Genes (313): DENND11, STOM, VSIG4, TIMM23B, ANKRD44, PPP3CA, RNF149, FOXP2, BAG3, PCNX2, HSPD1, MAP3K8, MRTFA, ARHGAP12, TENT2, CYFIP1, ETV6, APBB1IP, PTPN2, RPL10, CD83, SIGLEC10, PUM3, PLCL2, CC2D2B, MSR1, RABGAP1L, ADGRG1, TMEM163, IL4R, OLR1, AHSA1, SEPTIN7, CD93, RANBP3, PHC2, KBTBD12, GRB2, HSPA4, RAD51B, FGD2, SH3RF3, TPT1, SLC8A1, RIN2, CD300A, ELOVL5, HEATR3, PARVG, F13A1, LRRC4C, RPL8, PPARD, AUTS2, KIF26B, NRIP1, BCL6, RHBDF2, PTPN14, IKZF2, AGTPBP1, ADGRE2, CPA6, NLRP1, PPP1R15A, DGKD, MBOAT7, PTGES3, ZNF609, HIF1A, STAT3, AFF3, TASOR2, KLHL2, CD163L1, SOCS6, SHTN1, DNAJA4, CEBPD, PRKN, ATP2B4, BMP2K, RELCH, PTPRG, CTSB, SSBP2, SND1, DOP1A, MAMDC2, STRBP, SOD2, FTH1, SLC49A4, DNAJB1, HSPH1, LRMDA, TRPM2, RPS6KA2, DSE, IKBKE, IGSF21, SCFD2, RESF1, MPRIP, BIN2, HTRA1, SESN3, HSPB1, SLC11A1, CSF2RA, RPLP1, CHST11, NHSL1, WDFY2, CACYBP, SIGLEC9, CCK, NOP58, FAM20A, HSPA1A, OXR1, MAT2A, RPL39, HSP90AA1, CHD1L, ARHGAP25, PLCL1, P4HA1, TNFRSF1B, CCT3, RPL30, FAM135A, ARHGAP22, RUNX1, HRH2, ALOX5, CHORDC1, NLN, KCNQ3, KHDRBS3, SYNDIG1, AOAH, LIMK2, ATP8B4, IPCEF1, SLC4A7, RAPGEF6, SEPTIN6, ANKRD22, SLC5A3, PTGDS, RPL27, RYR1, FCHSD2, EDEM1, SLCO2B1, CHCHD7, IQGAP1, HSPA1B, LRRK1, MAML3, ABCC4, QKI, POU2F2, SH3TC1, HSPE1, TBC1D16, BABAM2, RPL13, FBXL5, ERC2, GUCY1A1, AK2, PHYKPL, TASOR, MMRN1, XYLT1, AOPEP, FMR1, IL6ST, FARSB, CHN2, B3GNT5, SLC1A2, RPS29, HSP90AB1, TYMP, TBC1D8, SRGAP2C, HLA-DRB5, PTPRM, SLC7A5, CSGALNACT1, ACSL1, SLC9A9, HDAC9, TLN2, MICOS10, FTL, HAMP, MEF2C, DOCK5, MRC1, ZNF618, SRGAP2B, PRKCE, ABR, FKBP4, RASSF4, PICALM, TENM4, SP100, TMEM176B, CCT6A, HS3ST4, TFRC, IFNAR2, RPS19, NUFIP2, PDE4B, ABI3, HMOX1, CARMIL1, PPARG, TNS3, KNOP1, FEZ2, PLSCR1, FOXN3, ARHGAP26, GLDN, ATP11A, DIPK1A, TXNIP, NIBAN1, RPS27, SH3PXD2B, RPS9, RUBCNL, SLC2A3, CPM, SHOC1, ADGRB3, ADAM28, CD163, DNAJB6, JAZF1, FKBP5, STIP1, RPL21, SRGAP1, HCLS1, FRMD4A, CCT5, ARHGAP35, ACER3, CCL3, OAZ1, SDK1, PRDM11, RPL37A, RPS28, CCDC50, BACH1, TARS1, ARMH4, IGF2R, TMEM156, TBC1D14, EEPD1, RPL18, HDAC4, FCGR2A, DPYD, BCO2, SLA, ST6GALNAC3, RASGEF1C, FAM110B, SLC25A37, MBD4, SAMD9L, CD2AP, SPATA6, DOP1B, PIM1, ZBTB16, CCDC7, SPP1, WWOX, APOE, CASP5, FMNL3, IL17RA, SLC25A19, DENND3, ST13, FYB1, GOLGA4, PTPRE, CERT1, SRGAP2, FMN1, H2AC6, FLVCR2, ETNK1, TAF1D, ST6GAL1, PSTPIP2, VSIR, IMMP2L, PTPN1, FNDC3B

Column: pnas.2300052120.sd15.xlsx-MOL-GeneId
Caption: Dataset S15 (XLSX)  Click here for additional data file
Genes (961): IRF2BP2, LGR5, ANKHD1, RAB11FIP4, PLCG2, FMR1, FAM124A, AHI1, ATP11A, ABCA8, KAT2B, PRKCA, ATP10B, TPI1, LDLRAD3, TMEM108, TASOR, ADAMTS18, RASSF4, CALR, PCDH10, DLGAP1, ZFAND2A, CELF2, OTUD7A, BRD2, SELENOW, UVRAG, BMERB1, SEPTIN2, OPCML, CD63, ACSBG1, PALS1, RPS13, HMGCS1, RETREG1, FKBP5, RPL36, FOXP1, TCEAL7, TUBB2B, EIF1, PPID, PLCL1, APP, SYNJ2, ARRB1, RNF130, FXYD6, ARMH4, DBNDD2, PDZRN4, SLC38A1, DOCK9, ZNF83, SYNE1, RECK, RPL28, MMP16, LRRC4C, ABHD3, CNTN1, WWOX, SEZ6L, SLC1A2, GYS1, LRP1B, PRR5L, SAMTOR, RFFL, LHFPL3, NKX2-2, LRP2, KIF6, HS3ST5, ELOB, BRINP3, BICRAL, CAMK2N1, PTGDS, EEF2, SRSF3, STPG2, HMGB1, WASHC3, SLC6A1, TIMM23B, PACS2, TRAPPC10, HS6ST3, PSMA1, TAF7, CFL1, TMBIM4, SPECC1, ADAM12, BBS2, RIMS2, PFN2, PCSK1N, RNASEK, LUZP2, SLC25A48, KCTD7, RPL9, INSYN2B, ATP2B1, CDK14, SEMA6A, DNAJB1, CCT5, INVS, DYNC1I1, ARPP21, CHD1L, CRYBG3, ZNF804A, RAP1GAP, ADIPOR2, KIF19, TMSB4X, TLCD4, SEC14L5, PMVK, MCF2L2, FRYL, MTCH1, MEIS1, LRRTM4, ST3GAL6, PROX1, BCL2L1, HNRNPH1, YWHAG, SRPK2, REPS2, MEGF11, GALNT15, RPTOR, ZDHHC11B, ADAM23, HAUS2, WHRN, CALM2, CDH10, EPHA3, COX6A1, DGKG, PPIA, FXR1, NRXN3, TRPC4AP, KDM6A, ITPR2, CNTN3, WDPCP, HSPH1, TECR, RPL18, MAL, SOX5, TBL1X, ZNF280D, CA2, MAGI3, RESF1, DNAJA4, MARCKSL1, ZNF24, S100A1, HERC4, RPL37, FAU, HSD17B12, APOD, PTGES3, TMEM117, DNMT3A, ANKRD36C, DYNLL1, OGA, RPS23, DARS1, TBC1D12, C10orf90, MOBP, TTLL11, PDK4, SOX2, ENOX2, EEF1A1, VPS35L, GIPC2, NALCN, ATRNL1, CLVS1, NRCAM, SORBS1, ATOSA, BRMS1L, KIAA0930, GPR75-ASB3, SPTLC2, LDB3, JUND, GRIA2, CADM2, PPM1B, GABRB1, FGFR1, FAM171B, DPP10, CIT, LIFR, ATP5ME, SCAPER, ARHGAP23, ARHGAP5, DOCK5, DNAJB2, RAC1, SPATA13, MOB4, CERS6, MINDY2, CERT1, SNAP23, HSP90B1, DSCAM, ITM2A, TOM1L2, CDC14B, ADAMTSL3, ADARB2, PCDH11Y, SORT1, AGMO, RO60, BCL2L14, PLPPR5, SLC35F1, CLU, RPL32, CCT2, NICOL1, TIAM1, NCAM1, C17orf67, DPYSL2, ARHGAP12, FBXL14, PDGFD, DENND11, TSPYL2, EIF4A1, BCKDHB, LTBP1, MAML2, CCT3, ZNF365, ATP6V1G1, PGK1, NRG3, FGF1, PTPN4, CD22, JAK1, DNAJC6, DMD, PLAAT3, PCDH15, PTPRG, PPP2R2C, CLEC16A, CALM1, GOLGA8A, ZUP1, MIB1, HSPE1, DCC, RPS28, SYT1, GRID1, CCDC50, HDHD2, GLDN, YBX1, CEP85, BCAN, KCNB2, TMA7, RPL15, HSPA4L, IQGAP1, DNER, MRPL18, P4HA1, RPS21, FGF12, ASAP1, YY1, SELENOP, TENT2, KLHL3, MYO1E, SAMD12, PMP2, RPL11, GALNT13, MTERF1, TAFA4, PPP1R12B, RUNX1T1, NAA16, SPOCK1, SETD7, GRIK2, RPL34, PPP1R21, RANGAP1, CHST3, SET, EIF5, FAM110B, RPL30, CCT6A, ATP6V0C, IL17RB, SELENOK, LRRC8B, PDE10A, MOB1B, RPL17, NPTX2, RAB30, HNRNPU, RPS25, OPA1, ETV5, PDE4DIP, KCND2, ASB3, KIRREL3, TMEM165, SLIT2, PARP8, SEC62, GRAMD2B, NACA, ERBIN, SGCD, LHFPL6, HUNK, RPLP1, SLC35D2, ST13, QDPR, MAGI2, RPL41, SAMHD1, ITPRID2, EIF4A2, PCNX1, ZNF708, RAPGEF5, RPL19, MORF4L2, NKTR, KCNS3, PIEZO2, ATP8A1, THRB, RASGRF2, RELCH, TP53TG5, AGTPBP1, SLC39A11, APOE, CNP, THY1, OLIG1, TCP1, RPL38, DIPK1C, BABAM2, KIT, WASHC5, EFHD1, DSCAML1, PCBP1, PACC1, COX7C, SPART, RYR2, NRGN, PDE1C, TMEM132B, DNAJA1, ADGRL3, PTPN11, GSN, GCNA, DAAM2, PCDH9, L3MBTL4, ACAD11, GAS7, LRRC8D, TOB2, DYSF, AUH, TFEB, DPYD, ANKRD18A, CALM3, RAPGEF6, TLE4, HNRNPK, PARD3, FMNL3, CYFIP2, MRPS6, BAG3, TRA2B, CTNNA2, AFDN, SAMD4B, HSPD1, HTRA1, BEX3, EVA1C, CHL1, VRK2, CLK1, MAP2K4, MTURN, USPL1, IGF1R, AOPEP, PPFIA2, LMO4, GPR137C, CACYBP, NPAS3, TRPM6, PCSK5, KDM5A, C1orf21, IKZF2, MVB12B, UST, IFI16, CHST11, EID1, MRPS28, LUC7L2, JUN, NOP58, TUBB4A, PTMA, RUVBL2, ACSL3, SNX29, ARMH3, NEO1, CTNNB1, MAP7, TM7SF3, PPM1H, UBE2B, CAMK2G, ZNF875, CTIF, TMTC4, ZC3H11A, HIBCH, KLHL2, NRIP1, TSPAN7, UBE4B, ACTG1, XYLT1, UQCRB, NOP56, SERPINE2, OSBPL6, CTNND2, QTMAN, TENT4B, CHORDC1, PITPNC1, TNS1, CPE, ECPAS, SH3PXD2A, NUP42, NRXN1, ME1, TUT4, FKBP4, ATP5PF, EHMT1, HELZ, PTK2, ELAPOR2, CPEB4, CST3, CORO2B, PTPRK, RBM27, CDH8, FAM13B, TOGARAM1, CACNA2D1, WASHC4, NLGN1, BEX1, EEF1AKMT2, CYP51A1, HSP90AA1, SAT1, NTM, DPYSL5, LRRC63, PAPOLA, PCDH11X, RPL8, NUDT9, CCDC122, DAPK2, GRIA4, PGRMC1, UBE2W, ANKRD36B, RBAK-RBAKDN, GNG12, SNX19, DTNA, LRRC1, PRDX1, RABGEF1, NAV3, ATXN10, RAP2A, PLEKHA6, ACTB, PREX2, GPM6A, ZNF106, SKIC8, CPLANE1, LRP1, SQSTM1, ITGA2, YWHAB, LRRTM3, SAMD4A, ANKRD36, CAP2, SUGT1, ARL4A, CAMK2D, SH3GL3, COX4I1, CRADD, ZFYVE16, FTCDNL1, CBR1, TET3, SHLD2, BMPER, TMEM144, SNX30, RSRC2, SHTN1, PAQR8, SPATA6, PPP2CA, CHN2, ATP1A1, MRTFA, MAGEC3, TMEM98, MIGA1, SRP14, NKRF, LMF1, RPL3, CACNA1D, GET1, RPL13, ZFPM2, SDK2, SARNP, NDRG1, FHIT, COP1, UBE2V1, TECPR2, RPS14, EIF4G2, PXK, PTPRZ1, TUBA1A, KLF12, RPS8, SLC22A23, PDIA6, POLR2F, ZC3H6, SLC5A3, NECTIN3, MAP2, APLP2, HECW2, ADAM17, GALNT6, TUBA1B, OPHN1, STIP1, SVEP1, RPS27A, C1orf56, PPP1R16B, SRGAP1, LPP, CHKA, ZZZ3, OAZ1, PLEKHH1, ZDHHC20, TSGA10, ZNF652, ANLN, PDXDC1, COXFA4, SIPA1L1, COL11A1, ATXN1, LHFPL2, RPS24, SETD5, DNAJC7, ILRUN, PMP22, CBFA2T2, TOX, OSBP2, CRPPA, CLMN, SCN3A, CWF19L2, CPOX, RUFY2, TANC1, SCRG1, ENOX1, GSTP1, DGKB, MTUS1, NASP, ADAM19, ABHD2, NDE1, ATP5MC2, ELF2, PCSK6, CERCAM, SLC2A13, UCHL1, ELOVL5, LARGE1, TACC1, KCNIP4, BCAS3, MCU, WDFY3, PRIMA1, EPS8, PPP1CC, FAM169A, HSPA8, BCL2, CAPN3, SNX3, PALM2AKAP2, RPL37A, KLHL32, DOP1A, ABCA6, SOD1, LRRC7, RPL24, CYTH1, HSD17B3, HSPA9, DSTN, PDZD2, NUCB1, TTC17, MACROD2, SPTAN1, TTC7A, ANK2, ZNF516, TAOK3, CLDN11, KNOP1, SLC39A6, HSBP1, BTD, CALD1, PPP4R2, ABTB2, ARL6IP1, MAN2A1, MYO18A, CSMD1, GPHRB, RPL26, ABI1, HSPB1, SFRP1, PLEKHH2, TRHDE, PIP4K2A, RPS6KA2, ATP9B, UBB, CYCS, AKAP6, DMAC2L, PPFIBP1, ELMO1, ITM2C, PLOD3, SLC12A2, TRPC5, PPDPF, ESRRG, SGK1, ZNF146, TBPL1, SLC13A3, TTLL5, CNDP1, ATP2C1, SRPRB, PHACTR3, BHLHE41, MARCKS, ASPA, MAP3K5, DLGAP4, PGAP1, CRYAB, CRB1, SLC25A5, TRIO, LDHB, AHSA1, MYO5A, RPL10, GAPDH, PLCB1, KLF9, AHCTF1, ATP6V1C1, TRAK2, MTREX, HNRNPA2B1, CILK1, RPS27, MDGA2, ATP5F1B, RPL39, RPS2, SEPTIN10, HERC1, FYN, PDE3B, TMEFF1, GPHN, PRKN, AIG1, TCEAL9, ZSWIM6, TPT1, IQCJ-SCHIP1, SIRT2, MICU1, GARNL3, NEK1, ZNF638, ATP5F1E, TASOR2, UBL3, ZBTB16, GRIN2A, FAM171A1, SEMA5A, PRRG1, SCD, H3-3A, NOL4, IQCK, PRKD1, RGCC, FHOD3, ADD1, PLIN3, HSP90AB1, SEPTIN7, IWS1, DIPK2A, MPZL1, BCAS1, GABARAP, SLC60A2, TCF7L2, DNAJB4, KIF5C, SGMS1, PRH1, TBCK, DGLUCY, C1orf198, PALLD, ARAP2, KCNQ3, ARHGAP24, GUCY1A2, SOX6, XPO1, NEBL, RPL7A, HSPA1B, GCLC, EML1, KCNMB4, AMZ1, GLS, ZMYND8, GREB1L, SH3TC2, HSPA12A, AGPAT4, TNR, SELENOT, SYNDIG1, FRMD4B, ZFP36L2, CTNNA3, GAREM1, ZBED5, GNAS, PPP3R1, RAB3IP, FGGY, INSR, HINT1, TAFA5, TRAPPC9, SLC7A5, CD81, PPP3CA, JAZF1, HEATR5A, ST18, ASTN2, GNAL, AMBRA1, SLC22A17, SPARCL1, NUDC, MYO1D, UBC, JAKMIP3, PPP2R2A, RAD51B, MAP1A, JAKMIP2, HSPA4, CCK, CHLSN, KIAA1328, KCNAB1, DIPK1A, H3-3B, DNAJB6, SLC9A9, SUMF1, B3GLCT, SLC38A2, TRPC1, PFN1, SEPTIN4, RPL35A, SERF2, SRSF2, PEBP1, HSPA1A, SORCS1, FMO5, RNF220, RPS15, NSD3, UACA, GOLGA7, TRPS1, FTL, DIP2C, ACSS2, CCT4, KAZN, SLC4A8, RPLP0, DBI, ZNF536, SLC5A11, DIPK2B, LSAMP, COX7A2, PIK3C2B, SEPTIN8, CSMD3, NCOA7, ERCC6L2, PCDH7, SESN1, GPBP1, RPLP2, MTMR7, C1orf122, TNS3, LIPA, VCAN, EPHB1, EIF1B, C18orf32, HCN2, SORCS2, ACSL1, SESN3, GATM, GPC5, YAE1, PRKX, SNAP25, IGSF11, ZNF254, TDRD3, HBS1L, CCDC144A, GPR158, LSS, MXI1, SOX8, FNIP1, ARHGAP22

Column: pnas.2300052120.sd15.xlsx-L5_6_I-GeneId; pnas.2300052120.sd03.xlsx-L5_6_I-GeneId; pnas.2300052120.sd09.xlsx-L5_6_I-GeneId
Caption: Dataset S15 (XLSX)  Click here for additional data file
Genes (41): RELCH, IRS2, ZBTB16, DGKG, RAPGEF5, CACNA2D3, BMAL1, DOK6, PLEKHH2, ANKS1B, FMR1, LMO4, COL24A1, LUC7L2, FBXW7, KSR2, CA10, SYNJ2, FMN1, TOGARAM2, DGKZ, NPTX1, NNAT, ATP6V0C, HSPA1B, GAB1, CCND2, RBFOX1, ARPP19, STX1A, TSPAN7, TMEM59L, FGF14, SH3GL2, FAT3, ARHGAP26, PLCG2, SEMA3A, SNAP25, CACNA1C, ROBO2

Column: pnas.2300052120.sd15.xlsx-L2_3-4-GeneId; pnas.2300052120.sd03.xlsx-L2_3-4-GeneId; pnas.2300052120.sd09.xlsx-L2_3-4-GeneId
Caption: Dataset S15 (XLSX)  Click here for additional data file
Genes (398): STK39, SAT2, RAPGEF6, TAFA5, ABCB1, TOX, SPCS3, SH3BGRL, TOMM7, TBC1D1, CALM3, CACNA1C, ITPRID2, LRCH1, CADPS2, ST7, SDK1, MLIP, CAP2, PTPRK, BEX1, KCNH5, TPD52L1, THY1, KCNMB2, FMN2, TASOR, DNAJA4, PDE8B, NNAT, FCHO2, PTPN13, PTMA, PDGFD, RPL38, MMD2, ARFGEF2, LUC7L2, PCDH11X, THSD7A, KIAA1958, MRTFB, AOPEP, CABP1, PRELID2, PTPRN2, MAOB, RPL41, GRM7, MRTFA, NEFM, TRMT11, PPP4R4, RPS14, PFN2, PER2, PRKCA, LRATD1, RPL30, POU2F2, NPTX1, GRM8, ATP6V0C, LAMP5, SYNE1, RPS25, LHFPL6, RPL10, RPL17, TMEM59L, CACNA1A, HNRNPH1, PDE3B, DNAJB1, CKB, ATP1B1, SNTG1, NRGN, ASB3, PEG3, RPL34, FMR1, HOMER1, MAN2A1, BEX3, DIPK2A, SCAPER, ST6GALNAC3, OLFM1, SNAP23, CRACDL, RPS27A, RPS23, ETV5, OXR1, NPAS3, SORT1, PRNP, PARP8, RPL24, RBFOX1, RPS21, RPS7, MGAT5B, MYRIP, PTPRZ1, SPRED2, UNC5D, MAL2, DNHD1, SLC35F3, PTPRS, ADAMTSL1, SPRED1, RPL36, ELAVL2, FSTL5, FGF14, CACNA2D3, SEPTIN11, LINC02210-CRHR1, BMERB1, POLN, RYR2, SMYD3, TSPAN7, TPTEP2-CSNK1E, GULP1, SLC1A2, COLQ, GRIA4, PRXL2A, INSYN2B, PLCL1, MAPK10, ARHGEF28, UBE2W, OAZ1, CELF5, ANKRD30BL, PGAP1, RPL13A, LSAMP, PTGDS, TLE4, LAMA2, GRM3, CCDC92, CLSTN3, CTNNAL1, EGR1, HMGB1, DNAJB6, CADPS, MAST4, STARD13, RELCH, RPLP2, SERPINE2, VSTM2A, CLVS2, RHBDL3, GNAL, SLIT2, MAN1A1, TRPM3, MGAT4C, PRR16, DOP1A, BMPR1B, HPCAL1, SEPTIN7, RPL13, MAGI3, CERT1, RORB, LRRK1, FOCAD, TOMM20, MCF2L2, RPL37, FAU, DPYD, PDE1A, SLC44A5, VPS13D, COL5A2, FKBP5, RPL21, KIAA0408, PRICKLE1, RPS8, SGCD, DAPK1, RPLP1, TSPAN5, MAGI1, TSHZ2, PRAG1, HERC1, ANO2, RPL12, RPL32, SLC12A5, RPL35, MTCL3, NOS1AP, FAT3, JAK2, TSPYL1, CIT, TBC1D8, MBOAT2, RPS28, RPL28, NIPAL2, H3-3B, AGAP1, TTC39C, TNRC6A, CCK, TASOR2, KIF13A, RPL14, TMEM117, UQCRB, PDZRN3, BID, RAPGEF5, ARMCX5-GPRASP2, ST6GALNAC5, ANO3, KCNQ3, PRUNE2, HSPD1, HSPB1, PCDH8, CLSTN2, RPS24, ACVR1C, MCTP1, TAFA2, AGBL4, CHORDC1, AGAP3, PDZD2, NRCAM, RSRP1, KCNB2, HNRNPU, ENC1, ACTB, OPCML, SPOCK3, RPL3, THRB, SNRPN, MLLT3, CALM2, CDH10, RPL26, RPL36A, FOXP2, SNTG2, PLEKHA1, SYT11, VWA3A, GNG7, ARL15, BRINP3, ALCAM, ARHGAP26, DNAH14, RPL37A, CNTN5, SEC24D, RPL11, FRAS1, SYNPR, ZNF804A, GALNT13, PDE5A, MIB1, ADAM23, CRPPA, HS3ST5, ST3GAL6, ARHGAP32, FAM13A, GALNTL6, RPS12, NELL2, ENOX1, PTPRT, GPC5, HSPA4L, YWHAG, SNAP91, SLC35F1, IGSF8, SEC62, GAB1, BEX2, KHDRBS3, INPP4B, TAFA1, SOX5, HSPA1A, EIF1, PCNT, NRG1, PRKG1, RPS15, SLC1A3, RTN4, HSPA12A, PDE10A, POU6F2, CCBE1, ZEB1, LEPR, CEP126, SEL1L3, DIPK1A, KAZN, JAKMIP1, SPOCK1, HIVEP3, WSB1, NTNG1, DSCAML1, RPS6KA5, GOLGA8B, RXFP1, CCDC85A, RGS6, QKI, NTRK2, DYNC1I1, YWHAH, HECW1, RPS27, ANO5, RPL7A, POLR2J3, GLIS3, PCDH7, RPL6, TJP1, HSPH1, CACNA1B, PDE7B, CARMIL1, RIT2, TIAM2, DYNLL1, KSR2, SLC38A11, WIPF3, PTGES3, JUND, CPNE4, BABAM2, ARPP19, HSP90AA1, PLXDC2, ZDHHC11B, L3MBTL4, FAM135B, HSPA1B, SYN3, CCND3, PDZRN4, RBFOX3, AFF1, EFNA5, SNAP25, ZBTB16, DYNC2I1, CHD6, FMN1, SEMA3A, CAMK2N1, KCNH7, RPL22, MT3, CCDC3, PCDH11Y, KCNT2, SPARCL1, DPY19L2, TMEM132D, BSCL2, SRRM2, MOB4, DCC, AFF3, TENM3

Column: pnas.2300052120.sd15.xlsx-Inh-VIP-GeneId
Caption: Dataset S15 (XLSX)  Click here for additional data file
Genes (174): ATP6V0E2, NBL1, TNKS, CHRNA2, SNAP25, SCG2, THY1, COBL, ADARB2, CLEC16A, ARL4C, OLFM1, TSPYL1, TTN, YWHAZ, COX6A1, RGS6, SRP19, FTL, SCAPER, EIF1, KIF16B, PDE10A, TUBB3, FAAH2, CAMK2N2, SEC62, ACTB, PNPLA7, BEX4, KCNJ2, PRNP, RHBDD2, PEX3, FKBP4, GPX4, LUC7L2, APPL2, HSPD1, SH3GL3, SYNE1, COX7C, ANKRD36B, SCAMP5, ZMAT3, PTPRN2, ATP1B1, CRH, PGM2L1, ST3GAL3, SPECC1L, CACNA2D3, KIAA1328, PKD2, SNAP91, PEG3, VIP, OAZ1, ANKRD30BL, EIF4A2, MARCKSL1, NICOL1, FNDC3A, NAP1L5, CCDC171, DCAF7, ATP6V0C, NDUFB2, SPIDR, SCMH1, TMOD1, BEX3, TEK, RPS15, SET, RPL28, NCOA1, ETV5, MSRA, LCORL, SPECC1, PTOV1, ENTPD3, NUFIP2, RPS27, EIF1AX, CNTN1, NDRG4, CTIF, SLC22A17, FAT1, OPA1, UQCR11, TOGARAM2, CCT4, DNAH14, SESN3, CDK8, CRACD, SERINC1, CACNA1B, LGI2, PRKAR1A, HMGCLL1, RPS28, CALM2, RALGPS1, RBFOX3, IDS, COPA, DYNLL2, CALM3, YWHAH, VAMP2, PFN2, METTL6, NUP93, MORF4L2, CA8, KCTD1, CDR2, TMEM59L, RPS6KA2, SYN3, PLPPR5, TMSB4X, TLN2, CHORDC1, HSD17B12, CAMK2N1, TENT4B, SLC24A4, DNAJA1, ENO2, CCNI, EEF1A2, ABLIM2, TUBA1B, SPRED2, LAMA3, MAST1, KSR2, SCUBE2, RPLP1, GUCY1A2, MAP7, TBC1D5, TUBB2A, PLCG2, FMR1, CNTRL, SEZ6L2, QKI, DYNC2I1, NKTR, NUCB1, YWHAG, CPE, RPL41, MAP1LC3A, CD81, DYNC2H1, LHFPL6, NUDT3, CTBP1, GIPC2, ST13, VGF, CTNNB1, LY6H, BEX1, RPS25, CALR, HNRNPU

Column: pnas.2300052120.sd15.xlsx-Inh-SV2C_I-GeneId
Caption: Dataset S15 (XLSX)  Click here for additional data file
Genes (115): PTPRG, ATP8A2, CMIP, CXCL14, UBAC2, PCDH10, SYN3, GARNL3, BBS9, ATP2B2, HSP90AA1, ANKRD11, FTL, DYNC1I1, PNPLA7, SCMH1, CWF19L2, CRH, TTN, PUM3, SORBS1, ANKRD30BL, SPECC1, ACTB, CDK14, RPS6KA2, ABLIM2, ATP6V0C, SLC25A12, ITGB5, PTPRN2, KSR2, ASTN2, ARL6IP1, JAKMIP2, NR2F2, FRY, ESRRG, WWP1, RPAP2, ATP2C1, RPL41, PRNP, MAP3K5, OAZ1, APPL2, PLD5, ITGA9, ADAMTSL3, CDH13, DYNC2I1, CLEC16A, XPO1, LMO7, RALGPS1, ANKRD26, COBL, LY6H, MTR, OPHN1, HSPA4L, PDZD2, HSPB8, BAZ2B, SLCO3A1, DGKD, MARCHF1, CRYAB, FMR1, ATP6V1G1, SLC1A2, RPL37A, BEX3, UNC13C, SLC2A13, SPRED2, NEB, TTC39C, PEG3, ADARB2, ARHGAP31, NKTR, RASGRF2, PKNOX2, SESN3, PCDH17, RPL28, MAP7, CELF4, NIPAL3, UBASH3B, BABAM2, SORCS1, TFDP2, SCG2, TIAM1, PLPPR5, SH3GL3, NTRK3, CNTNAP5, SERINC1, ENTPD3, TENT4B, CALM1, CSTF3, SST, PLCG2, GRM8, SFPQ, NCKAP5, RIN2, ABTB3, SYN2, KCNH1, NCAM2

Column: pnas.2300052120.sd15.xlsx-Inh-SST-GeneId
Caption: Dataset S15 (XLSX)  Click here for additional data file
Genes (501): NEK1, ZHX2, AGFG1, NEXMIF, LINGO2, CEP192, PAM, PLPPR5, SMYD3, BDP1, SPAG16, TUT4, PDXDC1, RNF130, ANO4, ENOX2, GNAQ, PRNP, LDLRAD4, MON2, CTDSPL, XPO1, VWC2, SH3RF3, PITPNC1, GOLGA4, AGBL4, PCM1, PTGDS, UBC, ZNF462, PALM2AKAP2, AOPEP, AGAP3, APP, CORT, ZBTB16, CERS6, MAN1A1, RELCH, ANKRD11, MORF4L2, SLC44A5, MICAL3, MAN2A1, KDM4C, APBB2, SPECC1, FMNL2, DYNC2H1, ZMAT4, SESN3, RPS6KA2, TPST2, QKI, MIF, TRERF1, VSTM2A, ENOX1, STK32B, GALNT18, HNRNPU, HUNK, CPLANE1, HIBADH, ANP32A, TSGA10, METTL6, CST3, SCMH1, TRHDE, ZC3H13, KIDINS220, SRRM1, SLIT2, SCAPER, GIPC2, SEZ6L2, DSEL, ARHGAP10, CDH12, GOLGA8A, NGRN, TENT4B, HDAC4, APPL2, TAC1, BACH1, CRY1, JPH4, TNRC6A, IDS, ZNF638, SUMF1, RFX7, GNB1, PGAP1, HSPA4L, ARHGAP18, GABRB3, TMEFF1, MAP7, RPS15, KANTR, CSMD1, SHC3, MGAT3, NOP58, ETV5, CWF19L2, EGF, ZEB2, PTPRJ, NAA50, WDR70, PKD2, OCA2, PCSK5, UBE2E3, SRRM2, ST13, EHBP1, ANK2, PAPSS1, C1orf21, SRP19, SGCD, KHDRBS2, PNISR, MICU2, LY6H, ADCY8, IMMP2L, EXOSC10, BABAM2, ATP6V0C, THY1, CCPG1, ARF1, SLAIN1, TP53BP1, ITPR2, NOS1AP, SPRED2, SLC25A12, CASP8AP2, SKIC3, AIG1, CNTRL, GPR137C, SOX5, CTNND1, BID, DCAF7, GABRG3, STXBP5, CSMD3, XYLT1, RAI1, LRRC4C, TMEM132B, CELF5, DYNC2I1, FMR1, PPP4R4, ITPR1, CPE, AGPAT4, FKBP4, FNDC3B, FRY, ABCB1, HSP90AA1, RAB3B, NRIP1, NLGN1, HMGB1, BICC1, CCDC30, OSBPL3, HNRNPA2B1, ICA1L, NME7, WWOX, VSTM2B, VWA8, MME, DGKI, ST8SIA5, MPHOSPH8, TLE5, L3MBTL4, ZNF91, ITGAV, ILDR2, ANKH, ASTN2, PARP8, HIBCH, CNTNAP5, VPS13C, ALMS1, SPIDR, SIDT1, PLEKHA6, PTPRN2, CEP112, ODF2L, SYNE1, ATXN10, CALD1, PNPLA7, CDH2, PTPRK, KLHL29, SIMC1, TMEM178B, SERPINI1, CRACD, GLUL, ME1, BCLAF1, TRAPPC9, EPB41L4A, SLC36A4, CCSER2, ANKRD18B, DNER, GRM7, RAI2, NUP93, MED12L, CFAP46, ST7, ASIC2, GLCE, SGCZ, FXR1, CD81, FAM135B, RBMS3, CEP290, SNTG1, ANKRD30BL, TMEM132C, EPHB6, RIF1, CCDC171, ST3GAL3, NOL4, PCNT, AKAP9, KAT6A, DPH6, ANKRD44, SRGAP1, STAU2, CRB1, RYR2, KCND2, TRPC1, RCAN1, LRRTM4, HMGCLL1, TRA2B, DNM3, SAMTOR, UBE4B, MIB1, GABRB1, SELENOW, ADK, LRBA, RPAP2, ABTB2, SLC5A3, ACTB, NMD3, DCAF5, AHCTF1, CAST, PARD3, AMOTL1, GPR158, SSBP2, CACNA1E, ANO5, SLC24A2, WDR59, SEPTIN11, NLGN4Y, ZFP90, RNPC3, CLMP, BTBD8, MAF, SPARCL1, FOS, FBXO22, KTN1, GARNL3, CKAP5, CHIC2, REPS2, KHDRBS1, ITSN2, CNTN3, N4BP2, CHST15, RAPGEF6, ARHGAP20, SPOPL, ZNF618, GOLGB1, SLC16A7, PIBF1, RPL41, IRAK1BP1, SFPQ, KHDRBS3, CEP295, NSMCE2, HERC2, SENP7, ZCCHC17, RGS17, ACSL3, ATP2C1, PRP4K, MARCKS, SFMBT2, INVS, HYDIN, SEPTIN7, PLP1, SH3YL1, LUC7L, THSD7B, EIF4G3, BLTP1, SRSF11, HERC4, TXNDC16, SH3GL3, JAKMIP2, NEK11, ANKS1B, PARM1, CCDC88A, ZBTB20, NCOA2, MTR, ALCAM, MAPRE2, NUFIP2, TET3, RBFOX3, GOLM2, SHPRH, BCL2, RAB3IP, SYTL5, SH3KBP1, BOD1L1, PLCG2, MAP2K4, MTCH1, DENND1A, DYNC1I1, GALNT8, CAB39, ZNF248, MAML2, SUSD4, YWHAG, USP48, RAB28, VPS13D, CACNA2D1, KCNQ3, SENP5, NBL1, CNTN1, TMEM221, FAM228B, CDK6, DCC, SNAP91, HERC1, JAK2, DIP2B, MSRB3, CDR2, LRRC28, ZDBF2, ARHGAP28, NKTR, HDAC9, WDR19, C8orf34, LUC7L2, MYO6, PRUNE2, RUNDC3B, CAMK2N2, C2CD5, SYT14, MRPS6, GABRA2, DNHD1, FRMD4A, CRYAB, ERCC6L2, KIAA1328, BRINP3, ZNF706, CEP250, PDE4DIP, SST, IGSF9B, SGSM1, ABHD3, CALB1, PRKCE, NPIPB5, SPON1, ZNF292, MCTP1, SLC7A5, UBE2D3, ZFC3H1, NALCN, CHD5, PKNOX2, SH3BGRL, TBC1D32, PLCB4, COPA, RYBP, RBM25, ZHX3, ATP5F1B, OSBPL1A, BPTF, ATP2B2, KCNB2, FLT3, KIAA0408, CHORDC1, SGMS1, TFDP2, KSR2, CAP2, ATP1A3, PIP5K1B, SHISA9, ATP1B3, TEAD1, OLFM2, RERE, TSPAN7, TBC1D5, OPA1, SPTAN1, MCC, ZNF782, SCLT1, TMEFF2, TNRC6B, HSP90AB1, EP300, ZNF780B, ZNF721, RYK, MRTFA, ITGA8, FAM222B, EYA4, ESRRG, GNAO1, CACNA1D, LRP8, PAPOLA, B4GALT5, PPP2R2C, RUFY2, COG6, CLVS1, WDPCP, VGF, CACNA1B, BEX3, STXBP5L, NBEA, ANKRD55, STARD9, SLC1A2, PRICKLE2, ANKRD26, GLCCI1, RPL37A

Column: pnas.2300052120.sd15.xlsx-Inh-PVALB_I-GeneId
Caption: Dataset S15 (XLSX)  Click here for additional data file
Genes (200): UBE3A, STXBP5L, PLD5, MIB1, HSPA1B, PIP5K1B, KCNH1, ASIC2, H3-3B, DNM3, LDLRAD4, APPL2, SEPTIN7, PRNP, IQGAP2, NQO2, ANO4, RALGPS1, MROH1, TFDP2, SNRPN, SNX14, SCG2, ASTN2, SPRED2, RPL37A, CAMTA1, MAP1LC3A, MTR, HIP1, SHC3, PLCE1, CACNA1C, PLEKHA3, BBS9, DNAAF9, POU2F2, SET, CLMP, PTPRN2, SNCB, CCDC92, ADAMTS17, PRICKLE2, HMGB1, NXPH1, INPP4A, RPS6KA2, HIVEP3, SLIT2, MGST3, PDE10A, HSPA4L, RNPC3, HSPD1, SST, HNRNPK, SLC35F4, WLS, PKNOX2, FBXL14, ANKRD55, SOX5, NEK1, ITPR1, DNAJB1, GRID1, ANKS1B, CWF19L2, KIF16B, SCN3B, CALM3, FRMD4A, MICAL3, CAMK2N1, NXPH2, RAPGEF4, PLCB1, TBC1D4, SAMD5, CELF5, PPP3CA, KLHL29, PRR16, SANBR, RNF144A, STARD9, RBFOX3, ADARB1, YWHAZ, TRPM3, ABLIM2, SFPQ, DLGAP2, GNG4, FXR1, TARBP1, CBX6, FAR2, HMGCLL1, SPARCL1, ATP2B2, MCF2L2, LRRC4C, MXI1, KSR2, ZFPM2, MAP2, ZNF536, SGK1, MAP2K4, AGBL4, PKP4, TNRC6A, WSB1, UBE2D3, ATP2C1, RYR2, QKI, FAIM2, AP2B1, BCL2, HSP90AA1, TMEM178B, CAP2, CNTNAP5, SNAP91, PTGES3, PPP1R21, EHMT1, LRFN5, CHORDC1, PPIP5K1, ANK1, OSTN, HIBCH, HERC1, LY6H, SLC5A3, MYRFL, FAM110B, KCNQ3, BID, HSPA12A, GPM6B, SLC1A2, PITPNC1, TSPYL1, CLMN, FMR1, NRSN1, CACNA1B, SRRM2, DYNC2I1, ATP8A2, SPTBN4, FRY, LINGO2, MMP16, GON4L, SPRED1, HNRNPU, PTPRD, CCNG2, SPRY4, CLEC16A, MOB4, HSP90AB1, CHRM2, RYBP, MEPE, HSPH1, NCALD, ANKRD12, ANK2, SLC24A3, YWHAG, HUNK, ETFDH, GABRG3, SPOPL, SORCS1, NELL2, ETV5, RORA, ADCY8, ADAM23, CEP192, SLC24A2, KCNMB2, SNAP25, KLHL32, TMEM221, ARFGEF2, APP, MYO16, SESN3, SLC22A23, GRIN2B, PKD2

Column: pnas.2300052120.sd15.xlsx-Astro_I-GeneId
Caption: Dataset S15 (XLSX)  Click here for additional data file
Genes (648): NFAT5, NBEAL1, C1S, PPFIA1, NCEH1, C2orf72, SAMTOR, SLC4A1AP, TMEM87B, LAP3, GNAL, SLC39A11, DOCK1, GYG2, FAM228B, SAMD4A, RNF43, FAM107A, SLC7A2, HERC2, GPHN, EEF2K, SYNM, PCDH17, SOD2, SGK3, EEF1A1, SLC60A2, CPNE8, NPNT, ZNF708, FOXO3, SLC14A1, QKI, CTXND1, YTHDF1, PHYKPL, CPQ, OGFRL1, TRIO, ZSWIM6, CACNA1C, SREBF1, SEPTIN7, CA13, SGMS2, MYH9, EDNRB, COPA, HSPH1, MAP3K14, FAM171B, HIBCH, CCDC91, FGFR3, MYO10, EXOSC10, TPST1, GAB2, HSP90AA1, SLC7A11, ARB2A, NPDC1, GRAMD2B, NRIP1, CCT4, PPP1R9A, SPATA6, MRTFA, ST3GAL1, RTN4, CNTNAP3B, SELENOW, PDE8B, DMGDH, PTN, ADCY2, MTSS2, BBS9, URI1, PPP1R15A, DNAJB6, FTH1, NOCT, CHLSN, CSGALNACT1, RBFOX2, PDE4DIP, NPAS3, NUDC, ABI1, FXR1, EXOC4, MGST1, NUCB1, KIF16B, PDLIM5, ITPKB, PHKB, GDAP1, FBXO11, INTU, GFAP, CEBPD, SYT17, JUN, PNPLA8, CHI3L1, FRMD5, DST, HSPA8, PIP4K2A, ADAMTS9, HEPN1, ATP13A3, VPS13B, TBC1D5, MAPT, C1RL, DNAJA1, GRM3, TBC1D1, BHLHE40, SEPTIN11, PPP2CB, CD99, CLU, DPY19L1, CDKAL1, PPP2R2B, ZNF83, MAPK4, RNF13, PSAP, TXNIP, CCDC121, HMBOX1, PLSCR1, AKAP13, DENND1A, IFNAR2, HIPK2, DMTF1, ARHGAP5, C3orf70, GRIK2, IGSF11, DNAJA4, CAP2, COP1, PLEKHA5, CACNA2D3, HSPA4L, EXOC6B, TMEM164, KLF7, ZFAND2A, PHF3, RASSF4, LRIG1, IFRD1, LHFPL6, KCNMB2, MT3, PPP3R1, OSBPL11, FAF1, SMC5, KAT2B, GALNT16, ZNF280D, BACE2, EIF5, PMP22, NKRF, YWHAQ, TNRC6B, MBD5, FKBP5, LRRC7, HNRNPDL, PAM, NUFIP2, HSPA1A, IRAK2, SENP7, TRIM47, AKAP6, CIRBP, HELB, CDH11, METTL15, CAMK2D, RBAK-RBAKDN, EGLN3, GMPR, F3, DNAJC6, MYEF2, SUGCT, RNF10, CRIM1, PTGES3, GOLGB1, PARP9, NBPF26, FBXL17, ERRFI1, CPM, SPIN1, FAT1, HPSE2, NCAM1, ANAPC16, MFHAS1, POU6F2, UAP1, ENAH, ALDH1L1, DNAJC7, EFNA5, MAFF, ANKRD37, CCN1, CST3, SAT1, HSPA1B, SIX4, SLC35F1, PLOD2, ZNF721, TAFA1, MRPS6, ITGB4, PHLPP1, DGLUCY, HNRNPA2B1, CDC14A, FTO, PAPOLA, P2RY14, RNF169, ASAP1, RASSF8, DNAJB1, CALM2, HSP90AB1, ARHGEF3, RAB11A, PFKFB3, CSGALNACT2, GADD45B, DNTTIP2, NUDT4, PMVK, DNER, RCOR3, CDH20, FTL, FRMPD2, RNF19A, TDRD3, PAN3, UBE2D3, SORBS1, MEST, NAALADL2, IFITM3, CRISPLD1, GIGYF2, RUVBL2, WIF1, NKAIN4, IL17RB, ZCCHC24, RASL12, FGD4, DENND4C, MOB4, ITGA6, SBF2, BAG3, SGCZ, RYBP, NTM, PWWP3A, BAIAP2, PML, ELL2, MAOB, C17orf67, CSRNP1, AQP4, PRKN, WLS, SLC4A4, SLC38A2, MLLT10, ALG14, GPR75-ASB3, ATP9A, MAGI1, MRTFB, CAMK2B, HAP1, PTCHD1, MACF1, SERPINH1, MT1M, GPBP1, OSBPL6, IFI44L, BCAS3, SLC3A2, FOS, EPS15, PLSCR4, KCNMA1, DPYSL3, HERC1, CEBPB, RND3, MON2, NFKBIA, BABAM2, SLC7A5, GPT2, HSPE1, ANKFN1, GFPT2, HERC3, PLCE1, SERPINE2, KITLG, EPHB1, LRP1B, MSRA, ADCY8, DNAJB4, HIVEP2, CAST, MINK1, SCUBE2, NBAS, DPYSL5, RELCH, ACYP2, PRNP, PEAK1, BRINP3, ANO6, BID, APC, LRRTM4, APTX, ACSL3, FBXL7, COBL, SESN3, STIM2, PARD3, ADAM17, CSNK1A1, SRSF11, DOP1A, AHCTF1, ZFAND3, NR4A2, TMPRSS9, TMCC1, CACYBP, UBC, PKIA, JMJD1C, DDR2, IDH1, GEM, HSPD1, DRC11, ZFP36L1, ST13, MARCHF3, UBB, HILPDA, ARAP2, ATP2B2, PARD3B, GABBR1, ST7, UBE2H, RPS6KA2, RORB, FADS1, PLCG2, MRPL18, LRMDA, MYO9A, HDLBP, SPSB1, GREB1, LDLRAD3, PHACTR3, NAV1, CMIP, ARHGEF10, HSPA5, ICA1L, HDAC8, ASPH, LDLR, THSD7A, MT1X, H3-3B, MARCHF6, CRYAB, RNF122, LGI1, PRMT2, PAMR1, HIPK3, TRIM69, PLXDC2, ABCC9, GRID1, MFAP3L, STPG4, SLC44A3, INVS, TCP1, ADAMTS17, DIP2C, LIMS1, ANKRD28, CD109, SLC5A3, CALN1, ELOVL5, FAS, TPT1, SPTSSA, IGDCC4, HMGB1, LRRFIP2, PIBF1, CCNH, SPARCL1, SLC24A4, RORA, AKT3, FARS2, FNBP4, LIMCH1, OTUD7A, ANKDD1A, DGKG, ANGPT1, AQP1, NFIB, FLRT2, PIK3R3, ZNF248, DNM1L, USP9Y, ACACB, LAMC1, EIF1, JUNB, TTC17, STK40, TRAF3, CHORDC1, CARMIL1, CKB, BCAR3, CCT5, TLR4, MAP2K3, APOE, PGAP1, OSMR, SGIP1, CHCHD3, MCL1, NFIL3, DIPK1A, COLEC12, ZFHX4, GPN1, PAXBP1, FOSL2, PRKRIP1, COL21A1, ACSL6, HSPB1, SHISA5, UST, XAF1, NRP1, DGKD, VIM, PSMG4, RABGAP1L, KCND3, ZNF254, TIPARP, SARAF, OSBPL1A, ZHX3, ZRANB2, FMR1, GRAMD1C, TAOK3, IRAG1, STRIP1, UBR3, ABCA1, BBS2, LIMK2, TTC28, ZMYM4, HNRNPU, MYLK, SYBU, MBNL2, LARGE1, AHSA1, PCM1, WWOX, LIFR, ITGAV, SEL1L3, MYO18A, MAST4, SLC9A9, BRINP2, DNM3, RPRD2, FAM20C, SMAD1, ANGPTL4, FKBP4, ITPKC, ARID5B, HSPB8, NFIA, CHST9, ASAP3, CDHR3, CLK1, STK33, CDKL1, ACSBG1, DNAJC1, DGKB, ANKRD36, LSMEM1, RAPGEF2, DPYSL2, ZNF292, SPRY2, CADPS, TAFA5, SH3RF1, SRGAP1, ITFG1, DPP10, WDR7, VCAN, SERPINA3, TNKS, HGF, NAMPT, LRRC3B, PNRC1, HMGCLL1, SIK3, TUT4, TAF15, JAKMIP2, CCSER2, PI4K2B, ENTREP1, COL5A3, BOC, STIP1, ERBIN, RGL1, KANSL1L, ZBTB16, SPOCK1, PELI2, PDE4D, PAG1, TANC1, FN1, VWA8, RGN, CCT6A, MTCH1, KIAA1755, FSTL5, ADAM12, CNN3, ASH1L, FGFR1, TSC22D2, PON2, PTPN9, PPARGC1A, RNF150, POFUT3, PDZRN3, SIPA1L2, ABHD3, AOPEP, PDE3A, TENM4, SQSTM1, ZNF516, ATP1A2, NTRK3, ZIC1, SMURF2, MED13L, LRBA, NAA16, NFKB2, TNS2, SCARA3, TSPYL4, ETV1, GNG12, HIF3A, MAML3, RALGDS, GASK1A, APOL6, RFTN1, CD59, GNA12, ARHGAP39, LUC7L, DPH6, IFI44, STAT3, DSEL, TMBIM1, TMTC1
